Paper: PMC10765130
Gene lists read by software from the paper's tables and supplementary files (Rummagene). Names were converted to human gene symbols, whatever the organism studied; row order is not kept.

Column: OncolRes-32-43138-s001.docx-0-Gene
Genes (175): NSDHL, REEP6, GPX4, FABP2, SERINC1, ECI2, SUCLG2, TECR, SLC27A2, CYP8B1, HPGD, CRAT, ACOT11, GPX1, CPT1A, APEX1, HSPH1, CYP4F22, ALDH1B1, ADH6, ODC1, EHHADH, SMS, IL4I1, OLAH, SCD, AKR1C3, ME1, ETFDH, PPARD, ACACA, ACAA1, DECR1, CYP4F8, ACSM3, MORC2, DPEP1, UGDH, CA2, ELOVL5, CPT1B, FASN, ACAT1, PTGS2, ACADM, HMGCL, DPEP3, CA4, ELOVL4, HACD4, TBXAS1, CYP2J2, MAOA, ACSL4, PRKAA2, CIDEA, CYP2C8, HPGDS, PPT1, ACOX1, ENO3, ACSBG1, ECH1, ADH1C, ACADL, SCP2, GSTZ1, ACADVL, HACD3, MGLL, LDHA, ACSL6, RXRA, HADHA, AADAT, PTGS1, SLC25A20, GPX2, ACADS, PECR, PTGES, H2AZ1, PCBD1, HADHB, NUDT7, ACLY, NTHL1, AOC3, SLC22A5, CYP4F3, FAAH2, THEM4, ACAA2, ELOVL6, ACOT4, MIF, ALOXE3, NBN, MID1IP1, NUDT19, CRYZ, ACACB, CPOX, ELOVL3, ACBD4, CD36, LTC4S, AUH, ACOT12, ENO2, CROT, ALDH1A1, HSD17B11, G0S2, CBR3, EPHX1, HSD17B10, ACBD6, ACBD7, ACSBG2, NCAPH2, SLC25A17, ACSF2, EPHX2, HMGCS2, PHYH, TP53INP2, PTGES2, RDH11, HSD17B12, MECR, ALAD, GABARAPL1, PTGDS, MMUT, ACSS1, SDHD, ABCC1, CD1D, PTPRG, ACO2, SUCLG1, FADS2, RETSAT, CPT2, PTGR1, ADSL, TDO2, MIX23, HADH, FADS1, MCAT, PRDX6, SDHA, ADH1B, ACOT9, HSP90AA1, ACOT1, RDH16, PTS, CEL, CYP4B1, CYP2C9, THRSP, ACSL1, FABP1, VNN1, ACADSB, PTGES3, ADH1A, PTGIS, CBR1, AQP7, DPEP2, HSD17B7

Column: OncolRes-32-43138-s001.docx-1-Gene
Genes (8): SUCLG2, ELOVL6, ENO3, CD36, ELOVL3, ACOX1, CPT2, ACBD4

Column: OncolRes-32-43138-s001.docx-2-Gene
Genes (15): SUCLG2, ACOX1, ACBD4, ELOVL3, ENO2, ELOVL6, MORC2, ENO3, CIDEA, CPT2, ACADL, ALAD, CD36, ACOT11, HADH
